Paper: PMC10034127 (part 7 of 19)
Gene lists read by software from the paper's tables and supplementary files (Rummagene). Names were converted to human gene symbols, whatever the organism studied; row order is not kept.

Column: mmc26.xlsx-Sheet1-Unnamed_8
Caption: 1,378 proteins altered by treatment of endometrial epithelial cells with miR-542-3p mimic (Figure S4; **Table S25**)  Table S25. List of proteins significantly altered in abundance in response to non-targeting mimic and miR-542-3p mimic, related to Figure 12Final column lists proteins solely altered by miR-542-3p mimic once off target effects are removed (p<0.05), n = 3
Genes (1619): AAGAB, AAMP, AARS2, AASDHPPT, AASS, AATF, ABCB6, ABCC1, ABHD14B, ABHD16A, ABHD5, ABR, ABRAXAS2, ACACA, ACAT2, ACBD3, ACLY, ACOT4, ACOX1, ACSL1, ACSL3, ACSS1, ACTR3B, ADA, ADAM9, ADAP2, ADAT3, ADD1, ADD3, ADGRG1, ADIPOR1, ADPGK, ADSL, ADSS2, AFAP1, AFAP1L2, AFF1, AGL, AGPAT1, AGPAT2, AGPAT5, AHSA1, AIF1L, AIP, AIRIM, AK3, AK6, AKAP1, AKAP12, AKR1C2, AKR1C3, AKT1, ALDH18A1, ALDH1L2, ALDOA, ALKBH5, ALKBH8, ALPP, ANAPC4, ANKFY1, ANKHD1-EIF4EBP3, ANKRD27, ANKRD50, ANLN, ANPEP, ANXA2, AP1M1, AP1M2, AP3B1, AP3D1, AP3S1, AP5S1, APAF1, APEX2, APLP2, APOB, APOOL, APPL1, AQR, ARAP1, ARCN1, ARF6, ARFGEF1, ARFRP1, ARHGAP17, ARHGAP19, ARHGAP29, ARHGAP35, ARHGAP5, ARHGDIA, ARID1B, ARID3A, ARIH2, ARL1, ARL2BP, ARMC6, ARPC1A, ARPP19, AS3MT, ASF1A, ASH2L, ASNS, ASXL1, ATAD1, ATF7, ATG16L1, ATG3, ATG4B, ATG7, ATL3, ATP6V0D1, ATP6V1C1, ATP6V1F, ATP6V1H, ATP7B, ATP8B1, ATPAF2, ATRN, ATRX, ATXN10, ATXN7L3B, AVL9, B3GLCT, B3GNT2, BACC1, BAG1, BAG4, BAG6, BAIAP2L1, BANF1, BCAP29, BCL2L1, BCL2L12, BCL7B, BDH1, BICD1, BIN3, BIRC5, BLM, BLTP2, BLVRA, BLVRB, BMPR1A, BOP1, BRAP, BRAT1, BRD3, BRD8, BRF1, BSDC1, BTAF1, BTBD1, BTBD2, BUB3, BYSL, C11orf68, C17orf75, C2CD2, C2CD5, C3orf38, C4orf33, C6orf120, C6orf132, C9orf78, CA13, CA2, CAB39, CABLES2, CALD1, CAMK1, CAMK2D, CANX, CAPN6, CAPRIN1, CAPS, CARM1, CASD1, CASKIN2, CASP6, CASP8, CAST, CAV1, CAVIN1, CBX5, CC2D1B, CCAR2, CCDC12, CCDC174, CCDC43, CCDC91, CCNB2, CCNDBP1, CCNT1, CCT3, CCT5, CCT6A, CD109, CD2AP, CD44, CD46, CD47, CD59, CDC123, CDC34, CDC37L1, CDC42BPA, CDC45, CDCA8, CDIPT, CDK1, CDK16, CDK4, CDK5, CDK5RAP3, CDK6, CDK9, CDKN1B, CDS1, CEBPB, CEBPZ, CENPH, CENPU, CEP350, CEP78, CERCAM, CETN3, CFAP20, CFL1, CFL2, CHAF1B, CHAMP1, CHCHD4, CHEK1, CHEK2, CHM, CHMP1B, CHMP2A, CHMP2B, CHMP3, CHMP4C, CHMP5, CHORDC1, CHPF2, CHST14, CHTF18, CHUK, CINP, CIP2A, CKB, CKS1B, CLASP1, CLCN5, CLDN1, CLIC4, CLPTM1L, CLPX, CLSPN, CLUH, CMPK1, CNBP, CNKSR1, CNN3, CNOT10, CNOT6, CNTN1, COA7, COASY, COG1, COG4, COL1A2, COL4A1, COL4A3, COL6A1, COL6A2, COL9A2, COLGALT1, COMT, COPB1, COPG1, COPG2, COPS5, COPS6, COPS7A, COQ6, COQ9, CORO1A, CORO1B, CPE, CPSF3, CPTP, CRABP2, CRADD, CRTAP, CRYBG1, CSK, CSNK1G1, CSNK1G3, CSRP1, CSTF3, CTDSPL2, CTF1, CTNNAL1, CTNNBIP1, CTSB, CTSH, CTSZ, CTU2, CUEDC2, CUL1, CUL4A, CUX1, CWC22, CWC27, CXorf38, CYGB, DAB2IP, DBT, DCAF1, DCAF11, DCAF6, DCAKD, DCBLD1, DCDC2, DCPH1, DCTN5, DCUN1D1, DDA1, DDB1, DDB2, DDI2, DDR1, DDT, DDX19A, DDX39A, DDX39B, DDX4, DDX42, DDX43, DDX47, DEK, DENND4C, DEPTOR, DERL1, DERPC, DESI1, DESI2, DGKE, DGKQ, DHCR24, DHFR, DHRS2, DIAPH2, DIAPH3, DIP2B, DIS3, DIS3L, DIS3L2, DLG1, DLG5, DMXL1, DNA2, DNAAF5, DNAJA1, DNAJA2, DNAJA4, DNAJB1, DNAJB12, DNAJC25, DNAJC30, DNAJC7, DNAL1, DNM2, DOHH, DOK7, DPH5, DPP9, DPY19L1, DPYSL4, DR1, DSC2, DSG2, DSTN, DTWD1, DUS2, DUSP3, DUT, DYNLL1, DYNLL2, DYNLRB1, DYNLT3, EAF1, EARS2, ECD, ECHDC1, EDC3, EDF1, EDRF1, EEF1AKMT1, EEF1B2, EEF1D, EEF1G, EEF2, EEF2K, EFNB1, EGFR, EHBP1, EHD1, EHHADH, EIF1, EIF1AD, EIF2B1, EIF2B2, EIF2B3, EIF3F, EIF3J, EIF3K, EIF3L, EIF4A3, EIF4EBP1, EIF4ENIF1, EIF4G2, EIF5, EIF5A2, EIF6, ELAC2, ELAPOR2, ELL, ELOA, ELP4, EMC1, EML4, ENDOD1, ENO1, ENPP1, ENPP5, ENTPD4, ENTPD5, ENY2, EOGT, EPB41, EPB41L1, EPB41L2, EPCAM, EPDR1, EPHA2, EPHA5, EPHB2, EPHB4, EPM2AIP1, EPN1, EPN2, EPS8L2, ERCC2, ERCC4, ERF, ERGIC2, ERH, ERLIN1, ERMP1, ERO1A, ERO1B, ESPN, ESYT2, ETF1, EXOC4, EXOG, EXOSC10, EXOSC2, EXOSC3, EXOSC5, EXOSC6, EXOSC7, EXOSC8, EXOSC9, EXPH5, FAAH, FABP5, FADD, FADS2, FAF1, FAM120B, FAM193A, FAM241B, FANCA, FANCB, FANCG, FARP1, FARP2, FARSA, FARSB, FASTKD1, FAT2, FBXL18, FBXL20, FBXO2, FBXO21, FBXO28, FBXO3, FBXO30, FBXO9, FCHO2, FCHSD2, FDXR, FECH, FGD4, FHIP1A, FHIP2A, FHIP2B, FHOD1, FIS1, FITM2, FKBP15, FKBP1A, FKBP3, FKBP4, FKBP7, FLAD1, FLCN, FLNB, FLVCR1, FMC1, FN3K, FNDC3A, FNDC3B, FOXJ2, FOXK1, FPGS, FPGT, FRAS1, FRG1, FRMPD3, FSCN1, FTO, FUBP1, FUCA2, FUOM, FYCO1, FYTTD1, G6PD, GAK, GALNT1, GALNT2, GAMT, GAN, GAPDH, GATAD2B, GATB, GBF1, GBP1, GCAT, GCLC, GDI1, GEMIN8, GET1, GET4, GFER, GFPT1, GGCX, GGNBP2, GHDC, GID8, GIPC1, GJA1, GLS2, GLT8D2, GLYR1, GM2A, GNA12, GNAI1, GNAI2, GNAI3, GNB1L, GNB4, GNG10, GNG12, GNL3L, GOLGA1, GOLM1, GOPC, GORAB, GOT1, GPAT3, GPAT4, GPCPD1, GPD1L, GPT2, GPX8, GRAMD1A, GRB10, GRB2, GSDME, GSKIP, GSN, GSPT1, GSR, GSTM2, GSTM3, GSTP1, GSTZ1, GTF2A1, GTF2A2, GTF2E1, GTF2E2, GTPBP2, GTPBP3, GTPBP6, H2AC20, H2AX, H2AZ1, H2BC12, H2BC26, HABP4, HACD4, HAO2, HARS2, HAUS1, HAUS3, HAUS5, HAUS8, HCFC1, HCFC2, HDAC2, HDHD2, HEATR1, HEATR3, HEATR6, HECTD4, HGH1, HJURP, HK2, HLA-A, HLTF, HMG20A, HMGB2, HMGB3, HMGCS1, HMGN1, HMGN2, HMGN3, HMOX1, HOMEZ, HOOK1, HPS5, HS6ST1, HS6ST2, HSD17B7, HSP90AA1, HSP90AB1, HSPA2, HSPA8, HSPD1, HSPE1, HUS1, HYCC2, IBA57, IDH1, IFRD1, IGBP1, IGF2BP2, IGFBP7, IGLL5, IK, ILK, ILRUN, IMPA1, INA, INCENP, INPP1, INPP5K, INTS1, INTS10, INTS11, INTS13, INTS15, INTS2, INTS4, IPO4, IQGAP2, IRF2BP1, IRF2BPL, IRGQ, ISCA1, ISG15, ISYNA1, ITGA2, ITGB1, ITPKA, ITPR2, ITPRID2, IVNS1ABP, JAG1, JMJD1C, JPH1, KAT2B, KATNA1, KATNBL1, KBTBD4, KBTBD7, KBTBD8, KCTD1, KCTD10, KDM1A, KGD4, KIF1A, KIF21A, KIF2C, KIF3B, KIF4A, KLC1, KLC3, KLHDC10, KLHL14, KMT2B, KPNA3, KRT19, KXD1, LACTB2, LAD1, LAMC1, LAMC2, LANCL1, LARP4, LBR, LCLAT1, LCP1, LDLR, LENG8, LEPROT, LGALS8, LIAS, LIMS1, LIPA, LMNB2, LPCAT1, LPCAT2, LPCAT4, LPP, LRATD2, LRPAP1, LRRC40, LRRC59, LRRC8A, LRRFIP1, LRWD1, LSM14B, LSM4, LSS, LZIC, MACF1, MAD2L1BP, MADD, MAFG, MAGED2, MAGOHB, MALT1, MAOA, MAP1B, MAP1LC3B, MAP2K4, MAP3K1, MAP3K2, MAP4, MAP4K2, MAP7, MAPK1, MAPK7, MAPK8, MAPKAPK2, MAPRE2, MAPT, MARCKSL1, MARK1, MARS2, MARVELD2, MAT2A, MBD2, MBD3, MBNL1, MBOAT7, MBP, MCAM, MCM3AP, MCM7, MCMBP, MDC1, MDH2, MDN1, ME1, MEA1, MED13L, MED26, MED30, MED4, MED8, MEGF8, MEGF9, MESD, METAP1, METTL13, METTL17, METTL26, METTL3, MFAP3, MFN1, MFN2, MGAT1, MGMT, MGRN1, MIA3, MIEF1, MINK1, MINPP1, MIS18A, MKKS, MKRN2, MLF2, MLLT6, MMAA, MMACHC, MMP14, MMS22L, MMUT, MOB1B, MOCS2, MON2, MORC3, MOSPD2, MOXD1, MPG, MPV17L2, MRPL10, MRPL12, MRPS2, MRPS27, MRPS28, MRPS34, MRTFB, MSH6, MSMO1, MSN, MT-CO1, MT1F, MT1X, MTA1, MTFR1L, MTHFD1L, MTHFD2, MTHFSD, MTMR1, MTMR10, MTMR12, MTMR2, MTMR6, MYO1D, MYO5C, NAA10, NAA15, NAA16, NAA25, NAA35, NAA50, NABP2, NAGK, NAP1L5, NARF, NARS1, NARS2, NAT14, NAXD, NBEA, NCAPD3, NCAPG2, NCAPH, NCAPH2, NCBP2AS2, NCDN, NCK2, NCKAP1, NCKAP5L, NCOA1, NCOA2, NCOA7, NDC80, NDST1, NDUFB10, NDUFB11, NDUFB5, NEK7, NEXN, NF2, NFATC2, NFU1, NFYB, NHSL1, NHSL3, NIBAN1, NIBAN2, NIPSNAP1, NIT2, NKTR, NLE1, NLN, NMRAL1, NOC2L, NOL11, NOL9, NOP14, NOS1AP, NOTCH1, NOTCH2, NOVA1, NPC1L1, NPM3, NR2C2AP, NR3C1, NRBP1, NRDC, NRDE2, NRGN, NSD3, NSDHL, NSF, NT5DC2, NT5DC3, NTPCR, NUDC, NUDCD1, NUDT16L1, NUP155, NUS1, NUSAP1, OAT, OCLN, OCRL, OGFOD1, OGG1, OMA1, OPHN1, ORC2, ORC4, ORC5, OSBPL11, OSBPL2, OSBPL8, OSTM1, OTUB1, OTUD6B, OXA1L, OXLD1, P3H4, PACSIN3, PAK4, PALLD, PALM, PARN, PARP4, PARVA, PATL1, PAWR, PBLD, PCBP2, PCDHB11, PCID2, PCK2, PCLAF, PCNA, PCNX3, PDCD10, PDCD2, PDCD2L, PDCD4, PDCL3, PDE4DIP, PDIA6, PDLIM5, PDLIM7, PDPK1, PDRG1, PDS5B, PES1, PEX1, PEX19, PEX5, PFDN1, PFKM, PFN2, PGAM1, PGM2L1, PGM3, PGR, PHF10, PHF12, PHF20L1, PHF8, PHLDA3, PI4K2B, PICALM, PIEZO1, PIGN, PIGU, PIGW, PIH1D1, PIK3C2A, PIK3R1, PIP4K2C, PITHD1, PJA1, PKM, PKMYT1, PLA2G15, PLAA, PLBD1, PLCB1, PLCG1, PLD3, PLEKHA1, PLEKHA2, PLEKHG3, PLEKHG5, PLOD1, PLOD2, PLPBP, PLPP3, PLS3, PLXDC2, PM20D2, PML, PNKP, PNO1, PNPO, PODXL, POLA1, POLD1, POLDIP2, POLDIP3, POLE2, POLE3, POLR2B, POLR2J, POLR2L, POLR3F, POLRMT, POM121, POMK, POMP, POP5, PPFIBP1, PPID, PPIF, PPME1, PPP1R13L, PPP1R1B, PPP1R2, PPP1R7, PPP2R1A, PPP2R1B, PPP2R5E, PPP3CA, PPP4R3A, PPP4R3B, PPP6C, PPP6R3, PRADC1, PRDX1, PRDX5, PRDX6, PRIM1, PRKAA1, PRKAB1, PRKAG1, PRKAR1A, PRKAR2A, PRKAR2B, PRKD2, PROM1, PRPF6, PRR11, PRR12, PRR15, PSAT1, PSMB1, PSMC3IP, PSMC6, PSMD2, PSMD3, PSME3IP1, PTBP2, PTDSS1, PTP4A1, PTPN1, PTPN11, PTPN2, PTPRF, PTPRJ, PTRH1, PTRH2, PUM2, PUS7, PXMP4, PYCR2, PYGO2, QARS1, QKI, QSER1, QSOX2, R3HCC1, R3HDM4, RAB11FIP1, RAB12, RAB13, RAB17, RAB18, RAB1A, RAB21, RAB27B, RAB29, RAB31, RAB32, RAB34, RAB39A, RAB3GAP1, RAB3IP, RABEPK, RABGAP1, RABGAP1L, RABGGTA, RAC3, RACK1, RAD18, RAD51AP1, RAD51C, RAF1, RANBP2, RANBP3, RANBP6, RANBP9, RANGAP1, RAP1GAP, RAP2C, RAPGEF5, RAPGEF6, RAVER1, RBIS, RBL2, RBM33, RBM42, RBM47, RBM5, RBM8A, RBMS2, RBMXL3, RBP2, RBPJ, RCC1, RCC1L, RCL1, RCOR3, RDH10, RECQL5, REEP3, REM1, RETREG3, RETSAT, RFC2, RFC4, RFK, RFX5, RHEB, RHOC, RIMOC1, RIOK2, RIOX1, RIOX2, RMC1, RMI1, RMI2, RMND5A, RMND5B, RMP64, RNASEL, RNASET2, RNF114, RNF14, RNF5, RNGTT, ROMO1, RPA1, RPAP1, RPAP3, RPIA, RPL10, RPL22, RPL22L1, RPL23, RPL36A, RPL37A, RPL7L1, RPLP1, RPS10, RPS11, RPS13, RPS15A, RPS16, RPS17, RPS19, RPS19BP1, RPS2, RPS20, RPS24, RPS25, RPS3, RPS3A, RPS5, RPS6, RPS6KA1, RPS6KA3, RPS6KA4, RPS6KB2, RPS7, RPS8, RPSA, RPTOR, RPUSD2, RRAS2, RREB1, RRM1, RRM2, RRP1, RRP36, RSPRY1, RTF1, RTF2, RUNDC1, S100A10, S100A11, S100A6, SAAL1, SAC3D1, SACK1B, SACK1G, SAR1A, SARAF, SARNP, SARS1, SARS2, SASH1, SBF1, SBNO1, SCAF4, SCD, SCD5, SCFD2, SCML2, SCPEP1, SCYL2, SDC1, SDC3, SDF2, SDHAF3, SDR39U1, SEC11A, SEC13, SEC23B, SEC24A, SEC24B, SEC24C, SEC24D, SELENOO, SELENOS, SEMA3B, SEMA4B, SENP1, SENP6, SEPTIN9, SESN2, SESN3, SET, SETD3, SF1, SF3A1, SF3A2, SF3A3, SF3B1, SFT2D3, SFXN1, SFXN2, SGPL1, SGSM3, SGTA, SH3BP5L, SH3D19, SH3KBP1, SHPRH, SHROOM3, SHTN1, SIRT6, SKA3, SKP2, SLC12A2, SLC12A7, SLC16A3, SLC1A5, SLC25A11, SLC25A22, SLC25A4, SLC27A1, SLC30A7, SLC35B1, SLC36A4, SLC39A14, SLC3A2, SLC4A7, SLC7A1, SLC7A6, SLC7A6OS, SLC9A1, SLC9A6, SMAD4, SMARCA1, SMARCA2, SMARCAD1, SMARCD1, SMC2, SMC4, SMCR8, SMG8, SMNDC1, SNAP23, SNAP29, SNCA, SNTA1, SNTB1, SNTB2, SNX10, SNX12, SNX7, SNX8, SOAT1, SORD, SORL1, SPAG5, SPAG7, SPART, SPAST, SPC24, SPCS1, SPCS2, SPCS3, SPIN3, SPRY4, SPTBN1, SPTLC1, SPTLC2, SPTY2D1, SRBD1, SRCAP, SRD5A3, SREBF1, SREK1, SRFBP1, SRGAP2, SRM, SRP54, SRPRA, SRXN1, SS18, STAG1, STAG2, STAM2, STAT2, STBD1, STEAP3, STEEP1, STIP1, STK3, STK38, STX12, STX17, STX2, STX3, STXBP4, SUCO, SUGP2, SUN2, SUPT6H, SWAP70, SYF2, SYNJ2BP-COX16, TAB2, TAF11, TAF6L, TARBP1, TARDBP, TARS2, TATDN1, TAX1BP3, TBC1D13, TBC1D15, TBC1D2, TBC1D22B, TBC1D7, TBCA, TBP, TBPL1, TCAF1, TCOF1, TCP1, TDP2, TELO2, TERF2IP, TEX30, TFCP2, TFRC, TGFBR2, TGOLN2, TGS1, THEM6, THNSL1, THOC3, THSD7B, THUMPD1, TIFA, TIMELESS, TIMM13, TIMM17A, TM7SF3, TMCC1, TMCO1, TMCO4, TMCO6, TMED1, TMEM167A, TMEM209, TMEM214, TMEM41A, TMEM41B, TMEM65, TMEM87A, TMPRSS2, TMSB4X, TMTC1, TMTC3, TMX2, TMX3, TNFAIP8, TNFRSF10A, TNFRSF10B, TNK1, TNPO3, TOM1L2, TOMM34, TOMM70, TONSL, TOP3A, TOR3A, TPBG, TPD52L1, TPD52L2, TPM1, TPP1, TPT1, TRA2B, TRABD, TRADD, TRAFD1, TRAP1, TRIM27, TRIM3, TRIM33, TRIM4, TRIO, TRIP10, TRMT10C, TRMT112, TRMT2A, TRMT5, TRMT61B, TRNT1, TRPT1, TRUB1, TSC2, TSC22D2, TSEN54, TSPAN13, TSPAN2, TTC13, TTC19, TTF2, TTPAL, TUBA1A, TUBB, TUBB4A, TUBGCP3, TWF2, TXNDC5, TXNDC9, TXNL4A, TXNRD2, TYK2, TYMS, TYW1, UBAC1, UBAP1, UBE2B, UBE2D4, UBE2E1, UBE2G1, UBE2L3, UBE2M, UBE2O, UBE2Q1, UBE2R2, UBE2S, UBE2T, UBE3C, UBL5, UBN1, UBP1, UBR4, UBXN2B, UBXN6, UBXN7, UBXN8, UCHL5, UFL1, UGT8, UNC13B, UNC45A, UPP1, UQCC3, UQCC6, UQCRH, URGCP, URM1, USP1, USP11, USP13, USP15, USP22, USP25, USP39, USP9X, UTP14A, UTP4, UTRN, UXT, VAMP7, VANGL1, VAPB, VASN, VAV2, VBP1, VCPIP1, VDAC1, VDAC2, VDAC3, VEZT, VHL, VMA22, VPS13A, VPS18, VPS25, VPS26A, VPS35L, VPS39, VPS41, VRK1, VRK2, VRK3, VWA8, VWF, WASF2, WBP2, WDR12, WDR20, WDR26, WDR37, WDR45B, WDR46, WDR7, WDR82, WDSUB1, WNK3, WNT11, WRAP53, WRNIP1, XAB2, XPO4, XRCC6, YEATS4, YIPF2, YIPF5, YOD1, YTHDF2, YWHAB, YY1AP1, ZBED3, ZBTB40, ZC3HAV1, ZC3HAV1L, ZC3HC1, ZDHHC17, ZFAND6, ZFP36L2, ZFYVE21, ZMYND8, ZNF277, ZNF446, ZNF512B, ZNF598, ZNF614, ZNF618, ZNF703, ZNG1B, ZNHIT2, ZPR1, ZWINT, ZYX, ZZEF1

Column: mmc23.xlsx-Sheet1-Unnamed_8
Caption: mir-340-5p mimic altered 1,369 proteins as compared to controls (p < 0.05; Figure S1; **Table S22**)  Table S22. List of proteins significantly altered in abundance in response to non-targeting mimic and miR-340-5p mimic. Final column lists proteins solely altered by miR-340-5p mimic once off target effects are removed (p<0.05), n = 3, related to Figure 9
Genes (1686): AAAS, AACS, AAR2, AARS1, AARS2, AARSD1, AASDHPPT, ABCB1, ABCB10, ABCB11, ABCF2, ABHD11, ABHD12, ABHD14B, ABHD5, ACACA, ACADM, ACADS, ACADVL, ACAP2, ACBD3, ACBD5, ACBD6, ACBD7, ACSF3, ACSL1, ACSS1, ACSS3, ACTN4, ACYP1, ADAM17, ADD1, ADGRG1, ADH5, ADPRS, ADSL, AFF1, AFG2A, AGO2, AGPAT1, AGPS, AGR2, AGRN, AGTPBP1, AHCY, AHNAK, AIDA, AIF1L, AIFM2, AIMP2, AIP, AKAP17A, AKAP8L, AKR1A1, AKR1C2, AKR1C3, AKR7A2, ALDH16A1, ALDH2, ALDH3A1, ALDH3A2, ALDH4A1, ALDH5A1, ALDH6A1, ALDH7A1, ALDH9A1, ALDOA, ALG3, ALG9, ALPL, ALS2, AMACR, AMPD2, AMPH, ANAPC16, ANGEL2, ANK3, ANKFY1, ANKHD1, ANKHD1-EIF4EBP3, ANKLE2, ANKMY2, ANKRD17, ANKRD46, ANKRD52, ANLN, ANO10, ANP32E, ANXA2, ANXA4, ANXA5, ANXA6, AP1B1, AP1G1, AP1G2, AP1S2, AP2A1, AP2A2, AP2S1, AP3M1, APEH, API5, APLP2, APOOL, APPL1, ARF1, ARF4, ARF6, ARFGAP1, ARFGAP2, ARFRP1, ARHGAP29, ARHGAP32, ARHGDIA, ARHGEF10, ARHGEF11, ARID3A, ARIH2, ARL5A, ARL6, ARL6IP5, ARL8B, ARMC10, ARMCX3, ARPP19, ARSB, ART5, AS3MT, ASF1A, ASF1B, ASH2L, ASL, ASNS, ASRGL1, ATAD1, ATAT1, ATE1, ATF1, ATG16L1, ATG3, ATG7, ATG9A, ATIC, ATL1, ATP11B, ATP13A3, ATP1A1, ATP1B1, ATP2A3, ATP2B1, ATP2B4, ATP5F1C, ATP5IF1, ATP6V0A1, ATP6V1A, ATP6V1B2, ATP6V1C1, ATP6V1E1, ATP6V1H, ATP9A, AVL9, B4GALT1, B4GAT1, BACC1, BACE2, BACH1, BAG5, BCAM, BCAP29, BCAP31, BCAT1, BDH1, BDH2, BECN1, BET1L, BIRC6, BLM, BLOC1S3, BLOC1S4, BLTP3A, BLVRA, BPNT1, BPTF, BRCA1, BRIP1, BRMS1L, BSDC1, BTAF1, BUD23, BZW1, C11orf68, C14orf119, C17orf75, C1GALT1, C2CD5, C2orf76, C4orf33, C5orf24, C6orf120, C8orf82, CA2, CAAP1, CABLES2, CACUL1, CADM4, CAMK1, CAMKMT, CANX, CAP2, CAPN1, CAPN7, CAPRIN1, CARNMT1, CASKIN2, CASP2, CASP3, CASP8, CAT, CBX2, CBX3, CC2D1B, CCDC134, CCDC22, CCDC43, CCDC93, CCM2, CCN1, CCNDBP1, CCNT2, CCT8, CD151, CD46, CD82, CD99, CDC25B, CDC37L1, CDC45, CDC50B, CDCA3, CDH1, CDH2, CDH6, CDK2, CDK4, CDK5, CDK5RAP1, CDK5RAP3, CDK6, CDKN1A, CDKN1B, CDS2, CEMIP2, CEP170, CEP170B, CEP350, CEP97, CEPT1, CERT1, CFAP20, CFAP418, CFL2, CGN, CHAF1A, CHKA, CHLSN, CHMP1B, CHMP2A, CHMP2B, CHMP4B, CHMP5, CHP1, CHST14, CHTF8, CIAO1, CIP2A, CISD1, CLDN4, CLGN, CLIC4, CLPTM1L, CLUH, CMIP, CNOT12, CNP, COA7, COASY, COBLL1, COCH, COG2, COG4, COG6, COL12A1, COL1A1, COL1A2, COL2A1, COL6A1, COLGALT1, COMMD3-BMI1, COMT, COPB2, COPS6, COQ8B, CORO1A, CORO7-PAM16, CPD, CPLX1, CPOX, CPT2, CRABP2, CRACD, CRAT, CRB3, CRELD1, CRELD2, CROT, CRTAP, CRYBG3, CRYL1, CSDE1, CSK, CSNK1D, CSNK1E, CSNK1G3, CSPP1, CSTF3, CTDSPL, CTNNAL1, CTNNB1, CTNNBIP1, CTNNBL1, CTNND1, CTR9, CUEDC1, CUL1, CUL2, CUL4A, CUL4B, CUL9, CUX1, CXADR, CYB5B, CYB5R4, CYBA, CYBC1, CYFIP2, CYLD, CYP4V2, CYRIB, DAAM1, DCAF1, DCAF11, DCAF13, DCAF16, DCAF6, DCAKD, DCBLD2, DCK, DCTN3, DCUN1D1, DCXR, DDB1, DDB2, DDHD2, DDI2, DDR1, DDX19A, DDX21, DDX28, DDX39B, DDX42, DDX46, DDX47, DDX49, DDX5, DDX50, DDX54, DDX6, DECR1, DENND11, DENND6A, DEPTOR, DERA, DGCR2, DGKE, DGKQ, DHCR7, DHFR, DHRS1, DHRS3, DHX29, DHX38, DHX40, DIABLO, DIAPH1, DIAPH2, DIAPH3, DICER1, DIPK2A, DIS3, DIS3L, DLG3, DLST, DMAP1, DNAJA3, DNAJB1, DNAJB12, DNAJB14, DNAJB2, DNAJB4, DNAJC1, DNAJC13, DNAJC17, DNAJC5, DNAJC7, DNPEP, DNPH1, DPAGT1, DPH6, DPM1, DPP7, DPY19L1, DPYSL2, DSN1, DUS2, DUT, DYNC1H1, DYNC1I2, DYNC1LI2, DYNC2H1, DYNLL1, DYNLL2, DYRK1A, EBP, ECD, ECH1, ECI1, ECSIT, ECT2, EDEM3, EDF1, EDRF1, EEA1, EEF1A2, EEF1D, EEPD1, EFCAB14, EFHD2, EFL1, EGFR, EHD4, EHF, EIF1, EIF2AK4, EIF2D, EIF2S1, EIF3I, EIF3K, EIF3M, EIF4EBP1, EIF4G2, EIF5, EIF5A2, ELAC2, ELOC, ELP5, ELP6, EML3, EMP2, ENDOG, ENO1, ENO2, ENOSF1, ENPP1, ENPP4, ENTPD5, EPB41, EPB41L2, EPHA5, EPN2, EPS8, ERAL1, ERBB3, ERC2, ERGIC2, ERGIC3, ERI1, ERLIN2, ERMP1, ERO1A, ERO1B, ESCO1, ESPN, ETFB, ETNK1, EVL, FADS2, FAF1, FAHD2A, FAM114A1, FAM120B, FAM241A, FAM91A1, FANCL, FAR1, FARP1, FAS, FASN, FASTKD5, FAT2, FBP1, FBXL18, FBXO30, FBXO4, FBXW8, FCGRT, FCHSD2, FDFT1, FDXR, FECH, FGD4, FGGY, FHIP2A, FHIP2B, FHOD1, FKBP10, FKBP4, FKBP5, FKBP7, FLCN, FLOT1, FLOT2, FNDC3A, FNDC3B, FNTA, FRMPD3, FRS2, FSCN1, FTO, FXN, FZD6, G3BP2, GAA, GABARAPL2, GABPA, GABPB1, GAK, GALC, GALNT12, GALNT7, GALT, GAN, GAP43, GAS2L3, GBA1, GBA2, GBF1, GCAT, GCFC2, GCLM, GCNT1, GDI1, GEMIN5, GFPT2, GFUS, GGCT, GGCX, GHDC, GHITM, GINS1, GLDC, GLIPR2, GLRX, GLS, GLYR1, GMNN, GNAI2, GNAQ, GNB1L, GNE, GNG5, GNL2, GNPAT, GNPDA1, GNPDA2, GNPNAT1, GOLGA8N, GON7, GORASP1, GOSR1, GOT1, GPAA1, GPALPP1, GPAT4, GPATCH11, GPATCH8, GPC1, GPD1L, GPR180, GPRIN1, GPT2, GRAMD4, GSN, GSR, GSS, GSTK1, GSTM2, GTF2A2, GTF2E1, GTF2H1, GTF2H2, GTSE1, GUK1, GXYLT1, H1-3, HACL2, HADHA, HAPLN3, HAT1, HAUS4, HBB, HCCS, HCFC1, HDAC6, HDGF, HDHD2, HDHD5, HEATR3, HEATR5A, HEXD, HEXIM1, HIKESHI, HINT2, HIRIP3, HK1, HLA-A, HLA-C, HLCS, HLTF, HMGA2, HMGB2, HMGB3, HMGCL, HMGCR, HMGCS1, HMGN5, HMOX1, HMOX2, HNRNPA1, HNRNPR, HNRNPU, HOOK3, HPF1, HS1BP3, HSD17B12, HSD17B4, HSDL1, HSPA13, HSPB1, HSPE1-MOB4, HTATIP2, ICA1, IDH1, IER3IP1, IFIT1, IFRD1, IFT56, IFT81, IFT88, IGF2BP2, IGF2BP3, IGF2R, IGFBP7, IGSF3, IKBIP, IKBKB, IL6ST, ILK, IMMT, IMPA1, INTS14, INTS15, INTS8, IPO13, IQGAP1, IQGAP3, IRF2BP1, IRF3, IRGQ, ISCA1, ITGA1, ITGA2, ITGA5, ITGA6, ITGAV, ITGB3, ITGB4, ITGB5, ITPKC, ITPR2, ITPR3, ITPRID2, IVNS1ABP, JMJD6, JPH1, KATNAL1, KATNB1, KCTD1, KHNYN, KIAA0930, KIAA1549, KIAA2013, KIF14, KIF20A, KIF23, KIF4A, KIF5B, KIF7, KIFBP, KIFC1, KIRREL1, KIT, KLF16, KLHDC10, KLHL13, KLHL14, KNSTRN, KNTC1, KPNA4, KRABD3, KRT84, KTI12, L3HYPDH, LAGE3, LAMC1, LANCL1, LAPTM4A, LATS1, LBR, LDHB, LGMN, LHPP, LIG1, LIMD2, LIN52, LIN7A, LIPA, LLGL1, LMAN1, LMAN2L, LMF2, LMOD1, LNPEP, LNX2, LONP2, LPCAT3, LPCAT4, LPIN1, LPP, LRATD2, LRCH4, LRP1, LRP6, LRR1, LRRC40, LRRC41, LRRC42, LRRC57, LSM14B, LSM2, LSM4, LUZP1, LYAR, LYPLA1, LYPLA2, LZTFL1, M6PR, MACF1, MACO1, MAEA, MAGOHB, MALT1, MAN2A1, MANBA, MAOA, MAP1LC3A, MAP1LC3B, MAP2, MAP2K1, MAP2K7, MAP3K2, MAP4, MAP4K3, MAP4K5, MAP7, MAPK13, MAPK8, MAPK9, MARCKS, MARCKSL1, MASTL, MBTD1, MCEE, MCFD2, MCM2, MCM3, MCM4, MCM5, MCM6, MCM7, MCRIP1, MCU, MDH1, ME1, MED17, MED20, MED22, MED24, MED28, MED30, MED4, MED8, MEGF9, MEOX1, MESD, METAP2, METTL2B, MFAP3, MFF, MGAT1, MGAT2, MGMT, MICAL1, MICAL2, MID1, MID1IP1, MIER3, MIGA1, MIOS, MISP, MKI67, MLEC, MMADHC, MMS19, MMUT, MOB1B, MOCS3, MOGS, MPP1, MPP2, MPV17L2, MPZL1, MROH1, MRPL12, MRPL24, MRPL32, MRPL37, MRPL39, MRPL40, MRPL41, MRPL45, MRPL53, MRPS11, MRPS22, MRPS27, MRPS28, MRPS30, MRPS34, MRTFB, MSH2, MSH6, MSX1, MT-ATP8, MT-ND5, MTARC2, MTERF3, MTF2, MTHFR, MTHFS, MTMR12, MTMR2, MTMR6, MTPN, MTR, MTX3, MYBBP1A, MYO19, MYO1C, MYO6, MZT1, N4BP1, NAA15, NAA16, NAA20, NAA25, NAAA, NAB1, NAB2, NACC1, NADK, NADSYN1, NAGK, NANS, NARF, NARS2, NASP, NAT10, NAT14, NCAPH2, NCEH1, NCK1, NCK2, NCKAP1, NCOA1, NCOA2, NDC1, NDC80, NDRG3, NDRG4, NDUFA10, NDUFA7, NDUFAF1, NDUFAF2, NDUFB10, NDUFB11, NDUFB3, NDUFB5, NDUFB6, NDUFB7, NDUFS5, NDUFV1, NDUFV2, NDUFV3, NECAP1, NECTIN4, NEDD4, NEDD8, NEDD9, NEK1, NEK7, NELFB, NENF, NF1, NFKB1, NFKB2, NIBAN2, NIPSNAP1, NLN, NMD3, NME3, NMRAL1, NNT, NOA1, NOB1, NOC3L, NOL3, NOMO2, NOP16, NOP2, NOTCH1, NOTCH2, NOVA1, NOXA1, NPC2, NPHP3, NPLOC4, NQO1, NR2F6, NR3C1, NRAS, NSD3, NSF, NSL1, NSUN2, NT5C, NT5C2, NT5DC2, NTMT1, NUB1, NUCB2, NUDCD2, NUDT14, NUDT16L1, NUDT18, NUP107, NUP155, NUP210, NUP50, NUP58, NUSAP1, NVL, OARD1, OCIAD1, OCLN, OCRL, OGA, OMA1, OPLAH, ORAI1, OS9, OSBP, OSBPL11, OSBPL2, OSTM1, OTUD6B, OTUD7B, OTULIN, OXR1, OXSR1, P4HA1, P4HB, PAAF1, PACSIN1, PAF1, PAFAH1B2, PAK1, PAK1IP1, PALD1, PALLD, PANK3, PAPSS2, PARD6B, PARN, PARP2, PATZ1, PAXX, PBXIP1, PCBD1, PCCA, PCGF2, PCLAF, PCMTD2, PCNA, PDCD4, PDE12, PDIA6, PDLIM5, PDRG1, PDSS2, PDXP, PEA15, PEBP1, PEX14, PEX19, PEX3, PFDN2, PFKFB4, PFKL, PFN2, PGM1, PGM2L1, PGM3, PGRMC1, PHB1, PHF23, PHF8, PHKG2, PHYH, PHYHD1, PI4K2B, PI4KA, PIGS, PIGT, PIK3C2A, PIK3C2G, PIN4, PIP4K2A, PIP4K2C, PIP4P1, PIP5K1C, PIR, PITHD1, PITPNA, PITPNM1, PKMYT1, PKN2, PLA2G4A, PLBD2, PLCB1, PLCB3, PLCD1, PLCD3, PLD3, PLEK2, PLEKHA2, PLGRKT, PLIN3, PLK1, PLOD1, PLOD3, PLPP3, PLPP6, PLXNA1, PLXNB2, PM20D2, PMM1, PMPCB, PNO1, PNP, PNPO, PODXL, POFUT4, POGLUT1, POGLUT2, POGLUT3, POLA1, POLA2, POLD2, POLD3, POLDIP2, POLDIP3, POLE, POLE2, POLE4, POLR1A, POLR1D, POLR1E, POLR2M, POLR3A, POLR3E, POMK, POP1, PPAT, PPIL1, PPM1A, PPP1R14B, PPP1R14C, PPP2R1B, PPP2R5E, PPP6R2, PPP6R3, PRADC1, PRC1, PRDX2, PRDX5, PRIM1, PRIM2, PRKAB1, PRKAG1, PRKAR1A, PRKCD, PRKCSH, PRMT5, PRODH, PROM1, PROSER2, PRPF18, PRPF31, PRPF6, PRR11, PRR15, PSAT1, PSEN1, PSIP1, PSME1, PSME2, PSME3, PSTPIP2, PTBP2, PTER, PTGES2, PTGFRN, PTP4A2, PTPN6, PTPRJ, PTRH2, PTTG1IP, PUM1, PURA, PWP1, PWWP2A, PYCR2, PYGL, QARS1, QKI, QPCTL, QRICH1, QSER1, QSOX1, QSOX2, QTRT2, RAB13, RAB18, RAB1A, RAB1B, RAB21, RAB28, RAB2A, RAB34, RAB39A, RAB3B, RAB3D, RAB3IP, RAB6A, RAB6B, RABGAP1, RABGGTA, RABGGTB, RAC3, RACGAP1, RALB, RALGPS2, RAMAC, RANBP1, RANBP2, RANBP6, RAP1GAP, RASA3, RBBP4, RBBP7, RBBP9, RBL1, RBL2, RBM22, RBM3, RBM47, RBMX2, RBP2, RC3H2, RCN2, RCOR1, RDH11, RDH14, RECQL5, REEP1, REEP5, RETREG2, RETSAT, RFC1, RFC2, RFC4, RFK, RGL2, RHBDD3, RHOB, RHOD, RIC8A, RIF1, RIGI, RILP, RILPL2, RIMOC1, RIOX2, RMDN1, RMND5B, RNASEL, RNASET2, RNF123, RNF2, RNF214, RNH1, RO60, ROCK2, RPA1, RPA2, RPA3, RPF2, RPL23, RPL23A, RPN1, RPS15, RPS19BP1, RPS2, RPS27A, RPS4X, RPS7, RPUSD2, RRAS2, RRM1, RRM2, RRP12, RRP15, RRP7A, RRP8, RSL1D1, RSPRY1, RTCA, RTF2, RTN1, RTN2, RTN3, RUNDC1, RUSF1, RWDD4, RXRA, S100A16, S100A4, SAC3D1, SACK1D, SACM1L, SAE1, SAMD4B, SAMHD1, SAPCD2, SARNP, SBNO1, SCARB2, SCCPDH, SCFD1, SCML2, SCOC, SCP2, SCRN1, SCRN2, SCRN3, SDHAF3, SDR39U1, SEC11A, SEC14L2, SEC23A, SEC24C, SEC61A1, SEC61B, SECISBP2L, SELENBP1, SELENON, SELENOT, SEMA3B, SEPTIN5, SEPTIN8, SEPTIN9, SERAC1, SERBP1, SERF2, SERPINB1, SERPINB9, SET, SF3B2, SF3B6, SFN, SFT2D3, SFXN1, SFXN2, SFXN3, SGTA, SH3BP1, SH3BP4, SH3D19, SH3GL2, SH3GLB2, SH3KBP1, SH3PXD2B, SHCBP1, SHMT1, SHOC2, SHROOM4, SHTN1, SIAE, SIGIRR, SIRT2, SIRT5, SIVA1, SIX4, SIX5, SKA3, SKP2, SLC12A2, SLC12A4, SLC12A7, SLC15A1, SLC1A4, SLC1A5, SLC20A1, SLC25A24, SLC25A25, SLC25A3, SLC25A40, SLC27A3, SLC27A4, SLC27A6, SLC30A5, SLC35D1, SLC35E1, SLC38A10, SLC38A2, SLC39A14, SLC39A6, SLC39A7, SLC3A2, SLC4A2, SLC7A1, SLC7A11, SLC9A1, SLFN5, SLK, SMAD3, SMARCA1, SMARCA4, SMARCA5, SMARCAD1, SMARCC1, SMC2, SMC4, SMPD4, SMYD5, SNAP29, SNIP1, SNRNP27, SNRPD2, SNRPE, SNTA1, SNTB1, SNTB2, SNW1, SNX7, SNX8, SOAT1, SPAST, SPATS2, SPATS2L, SPC25, SPRY1, SQLE, SQOR, SQSTM1, SRD5A3, SRPRA, SRXN1, STAM2, STARD10, STAT2, STAT3, STAU1, STEAP3, STIM1, STK17B, STK33, STK38, STRAP, STRBP, STRN3, STT3A, STX17, STX18, STX3, STX5, STX6, STXBP2, STXBP4, STYX, SUMF2, SUMO2, SUMO3, SUN1, SUPT6H, SURF6, SUZ12, SWAP70, SYNCRIP, SYNE2, SYTL1, SYTL4, TACSTD2, TAF4, TAF6, TAGLN3, TANC1, TBC1D24, TBC1D5, TBPL1, TCAF1, TCEA1, TCEAL1, TCEAL3, TCF25, TCF4, TCOF1, TDG, TDRD7, TDRP, TECR, TEDC1, TEFM, TET2, TFDP2, TGFA, THBS1, THG1L, THUMPD1, THYN1, TIFA, TIMELESS, TIMM29, TIMM50, TIMP2, TIPIN, TIPRL, TK1, TKT, TLCD4, TLE3, TLK1, TLN2, TMCC1, TMED4, TMED5, TMEM106C, TMEM134, TMEM164, TMEM192, TMEM209, TMEM230, TMEM237, TMEM245, TMEM259, TMEM263, TMEM33, TMEM41A, TMEM43, TMEM62, TMLHE, TMPO, TMSB4X, TMT1A, TMTC3, TMUB1, TMX1, TMX3, TNFAIP8, TNFRSF10A, TNFRSF10B, TNPO1, TNS3, TOM1L1, TOMM34, TOMM70, TOR1AIP1, TOR1AIP2, TOR1B, TP53I11, TPBG, TPD52L2, TPM1, TPPP3, TPRG1L, TRABD, TRAPPC12, TRAPPC4, TRIAP1, TRIM16, TRIM25, TRIP12, TRIP6, TRIR, TRMT11, TRMT13, TRMU, TRPS1, TRUB1, TSC22D1, TSC22D4, TSG101, TSPAN3, TSPYL1, TSR1, TTC14, TTC19, TTC39B, TTC5, TTYH3, TUBB, TUBG1, TUBGCP3, TULP3, TUSC1, TUSC3, TVP23B, TWF1, TWF2, TXLNG, TXN, TXN2, TXNDC12, TXNDC15, TXNRD2, TYK2, TYMS, TYW3, UAP1L1, UBA2, UBA3, UBAP1, UBE2G2, UBE2K, UBE2L3, UBE2S, UBE2T, UBE2Z, UBE4A, UBE4B, UBL3, UBR2, UBR7, UBXN2B, UBXN6, UFD1, UFSP2, UGDH, UGGT2, UPP1, UQCC4, UQCC6, UQCRB, UQCRH, USP1, USP15, USP24, USP3, USP4, USP48, USP5, USP7, UTP11, UTP14A, UTP15, UTP20, UTP4, UXT, VAMP3, VASN, VAV2, VBP1, VCL, VDAC1, VKORC1, VMA21, VPS13C, VPS37A, VPS4A, VPS53, VPS54, VRK1, VWA8, WAPL, WASF2, WASHC2A, WDHD1, WDR11, WDR12, WDR4, WDR44, WDR45B, WDR48, WDSUB1, WNK2, WTAP, XIRP2, XPO4, XPO5, XPOT, XRCC1, XRN1, XTBD1, XYLB, YAP1, YARS1, YBX1, YEATS4, YIF1A, YOD1, YRDC, YTHDF2, YTHDF3, YWHAB, YWHAH, ZBED1, ZBED3, ZBTB35, ZC3HAV1L, ZCCHC3, ZDHHC20, ZFAND5, ZFAND6, ZFR, ZFYVE16, ZFYVE19, ZMYM2, ZMYND8, ZNF143, ZNF148, ZNF24, ZNF618, ZNF621, ZNF703, ZNHIT3, ZNHIT6, ZYG11B
